Source: Rummagene, which extracts columns of genes from supplementary tables. Genes are given as human symbols even where the study used another organism, and not in the table's order.

Genes (522): EPCAM ARID5B ABL2 SMC3 BCL2 FANCA POLE SDHAF2 MUTYH H2BC5 NOTCH3 CENPA ASXL1 PIK3C2B CUL3 CTNNB1 TERT B2M DNAJB1 XIAP IRF4 INHA ERBB3 BCL10 ESR1 SH2D1A FLT4 PRSS8 MGA ROS1 NSD1 RPTOR AR EPHA5 KDM5C TMEM127 IRS1 APC PDCD1LG2 SOX9 PRDM1 FOXA1 CREBBP DHX15 AURKB ATM BRAF MED12 TET1 COP1 BTK IKBKE FBXW7 RAF1 H3-4 H3C7 LATS2 PIK3CB SRC EED CHD2 AMER1 PDCD1 MALT1 PREX2 SUFU KLF4 EIF4E FANCL TOP2A CCND2 STAT5A SDHC KDM5A DNMT3B STAT4 IGF2 EPHA3 ARAF MAP3K4 LZTR1 DCUN1D1 RAC1 MYOD1 H3C2 MSH3 BBC3 EML4 GNAS FAT1 PMS1 SETBP1 MTOR H3-3A MST1R STAT3 POLD1 EMSY NBN FGF1 GRIN2A KRAS BMPR1A CXCR4 NFE2L2 HSP90AA1 FANCC H3C8 RAD21 CRKL MAP3K14 CDKN1B TBX3 STK11 GNA11 CTNNA1 CHD4 FANCG YAP1 FGF19 ANKRD26 RHOA RBM10 MITF BCR GATA1 SMC1A RANBP2 NKX3-1 PDGFRA CARD11 AKT3 HRAS EP300 LYN HLA-B IKZF1 TRAF7 TET2 RAD51B PDPK1 SETD2 SMO NTRK2 TCF3 MAP3K1 PAK3 FLCN PAX3 ZNF703 RUNX1T1 TFE3 MDC1 CD79A ZBTB7A CTCF FGF8 TGFBR1 PAK5 CDK12 FGF5 PLK2 FANCF FRS2 TSC2 BCL2L11 CCN6 FANCI CDKN2C CASP8 MAP2K1 VHL CDKN2B RAD51D MLH1 SH2B3 ALK MSH2 BTG1 MAPK1 MRE11 CDH1 PIK3R3 FGFR2 HLA-A ANKRD11 CCND3 PIK3R1 IL10 TSHR NUP93 ZNF217 MAPK3 H3-3B PPP2R1A CD74 ATRX DOT1L KIF5B FANCE PIK3C2G PRKAR1A NOTCH4 BRCA1 FGF2 VTCN1 HLA-C KIT SUZ12 PAX5 PPARG NFKBIA ERCC1 GSK3B BRIP1 RAD51C DIS3 ETV6 IL7R GABRA6 BIRC3 DNMT3A PTCH1 DAXX H3C12 EWSR1 ZRSR2 ERRFI1 MDM2 MAGI2 FLT1 PIM1 KMT2C CDK6 ACVR1B RYBP KMT2A TRAF2 DNMT1 ADGRA2 GID4 RPS6KB2 TNFAIP3 PRKN RPS6KB1 PIK3C3 ELOC FGFR1 TENT5C HNRNPK EPHA7 BARD1 FGF4 STAG1 DICER1 KDM6A ERBB2 BCORL1 DDR2 KLHL6 H3C11 CEBPA CCND1 H3C4 PAK1 LRP1B PMAIP1 MYCN PHOX2B PPP6C AKT2 CHEK1 GATA2 H3C3 ATR AXIN1 NF1 MYB CYLD ARID1B GATA6 CRLF2 VEGFA MLLT3 TSC1 CALR CDKN1A PIK3CG IGF1R H3C10 QKI PTPN11 SMAD4 ASXL2 FOXO1 ETS1 ERG BLM BAP1 RICTOR ARFRP1 GNA13 FAS GATA3 SYK ARID1A PIK3CD RPS6KA4 MAP2K4 NRG1 CIC NCOR1 RAD52 TAF1 RAB35 JAK1 FGFR3 SMARCA4 CD274 TP63 FGF7 NOTCH2 RET ETV5 AKT1 PBRM1 MAP3K13 CDKN2A RNF43 SDHD KDR TMPRSS2 TFRC ALOX12B TGFBR2 NKX2-1 GNAQ SMAD3 STAG2 H3C1 NTRK1 PIK3R2 EPHB1 SLX4 RB1 FGF6 SPOP RUNX1 ABL1 H3-5 PDK1 FLI1 KAT6A INPP4A INPP4B NRAS PGR RARA ERCC3 SF3B1 PAX7 TCF7L2 ETV1 WT1 ERBB4 XRCC2 KMT2D ZBTB2 INHBA NEGR1 YES1 RHEB MET ID3 MEN1 FGF9 EIF4A2 SMARCD1 ABRAXAS1 RASA1 MYD88 AXIN2 NPM1 SOCS1 ERCC5 FGF3 PALB2 KEAP1 SNCAIP IDH1 RAD51 PNRC1 ICOSLG RAD54L FGF14 HSD3B1 BRD4 CUX1 ARID2 FGF10 NOTCH1 SMAD2 PPP2R2A TNFRSF14 FH SOX10 HOXB13 U2AF1 EZH2 LMO1 ETV4 TOP1 SMARCB1 MPL XPO1 PARP1 BRCA2 AXL FOXL2 MAX CCNE1 GATA4 FGFR4 NCOA3 PPM1D PIK3CA PTPRS NAB2 STK40 GPS2 FLT3 NF2 H3C6 PHF6 SOX2 SPEN DDX41 MDM4 SLIT2 CHEK2 IGF1 SHQ1 SPTA1 FGF23 CBFB GREM1 MEF2B NTRK3 CSNK1A1 SDHB JAK2 STAT5B IRF2 RIT1 H1-2 MST1 CDK8 CDC73 PTPRD IFNGR1 GEN1 MYCL REL CTLA4 CSF1R PRKDC KMT2B PLCG2 HNF1A PDGFRB ZFHX3 LAMP1 PTEN ERCC2 JAK3 FOXP1 AURKA PMS2 GLI1 PRKCI SRSF2 ACVR1 MAP2K2 H3C14 BCL2L2 MSH6 FYN SOX17 EGFR BCOR JUN IRS2 BCL2L1 H3C15 EGFL7 FUBP1 ERCC4 CSF3R EIF1AX LATS1 TP53 NUTM1 CD276 PAX8 MYC MCL1 HGF FANCD2 H3C13 BCL6 CBL RAD50 CD79B SDHA INSR E2F3 RECQL4 CDK4 IDH2 GRM3 KEL PTPRT
Column: 401_2022_2520_MOESM4_ESM.xlsx-Supplementary_table_1-TruSight_Oncology_500
Caption: Suppl. Table 1 List of genes analyzed by the Illumina TruSight Oncology 500 for small variants (single nucleotide variants and small insertions & deletions), fusions and copy number variations, respectively (source: https://www.illumina.com/products/by-type/clinical-research-products/trusight-oncology-500.html). Suppl. table 2 Genomic sequence of the detected novel ROS1::GIT2 fusion (*indicates the breakpoint) and sequences of the custom-designed primers applied for the validation of the fusion with Sanger-sequencing. Suppl. table 3 Relevant small variants, fusions and copy number variations detected by the Illumina TruSight Oncology 500 next-generations sequencing analysis in the reported case

Genes (18): TFRC POLD1 PDGFRB FOXP1 CTNNA1 RET FGF3 MYCN CCND1 TET1 FGF4 CSF1R DIS3 NF2 GATA2 KIT SPEN H3C8
Column: 401_2022_2520_MOESM4_ESM.xlsx-Supplementary_table_3-Unnamed_0

Paper: PMC9807475
